Gene lists read by software from the paper's tables and supplementary files (Rummagene). Names were converted to human gene symbols, whatever the organism studied; row order is not kept.

Genes (2155): PCSK4, CSRP2, CSF2RB, TOMM34, ZWINT, ADAMTS1, ADRA1D, IMP4, SMAD9, ADRA1B, GCNT3, BCL2, IQCF3, CCDC14, CSPG5, CUX1, SLC25A12, SAMD10, RBM3, DPYSL2, PRSS35, DSCC1, SAA2, SYNPO, PMPCA, ABCA5, PRRG2, CENPH, C1QBP, NEFL, ADA, CST3, POLA2, KCNMB2, DIO2, NPTX2, AAAS, TAF6, TRIM16, TCTN1, IL6, SULT2A1, RNF150, CYCS, PCSK9, UBE3D, RFC5, MMAB, C3AR1, ZNF474, DSC1, DROSHA, CHML, SCAMP5, PGM2, HAUS7, KCNIP1, PRMT3, CHCHD7, PDP2, PSG3, ZYG11A, PAG1, SERPINI1, DIPK1A, PPP1R14A, GNGT1, MAPKAPK3, BUB1, MKNK2, ABHD11, GPM6B, PCYT2, TMCC3, GADD45B, VSTM2L, TBC1D2, PPDPF, ATP8B1, CD6, ANTXR1, SLC22A7, HAP1, CEP85, SIRT6, DHRS3, CXCL5, XKR8, NRN1, DNAH7, NCSTN, NCAPH2, NTF3, CARS2, RASGRP3, SLC43A3, YPEL1, CD177, CCDC80, OR4B1, OR51V1, KXD1, ANKRD35, SLC17A3, SYT17, LUM, FAM20A, DARS2, KRT6A, RCC2, PODN, CCNA1, SLC2A3, TCF20, HSD17B7, TNS1, WNT5A, ADAMTS5, TMTC2, RCAN1, DSP, MMP17, IGF2BP2, TDO2, SBF2, YPEL3, EBF4, TNFRSF11B, DACH1, LRP1B, LIN7A, CDC42EP3, OAS2, EVA1A, FAM133A, ANXA5, RBMXL2, FLOT2, TMEM268, PIAS2, NEURL4, VAMP5, SOCS5, MDH2, CLEC2B, PI16, MRPL15, SLC35D2, ACTA2, FCSK, GATC, PLPPR4, AIM2, AK4, SH3PXD2B, UNC93B1, WRAP53, DEPDC5, TUBB, ITGA1, DCAF15, PARVB, PKP4, PMEPA1, CCDC138, CBLB, E2F7, GABBR1, PCK2, MORN5, ADGRL4, FLVCR2, WLS, TSPAN18, SERTAD2, TERF2, NKX3-1, REV3L, CCDC198, FBXL16, ZNF624, GAB3, TMPRSS11F, HHEX, SERPING1, APOL6, FHAD1, MATN2, USP5, SPATA2L, GTF2H5, APLNR, HLX, OR5A1, DOC2B, ADAMTS4, XPO5, HMGN5, TMEM35A, LY6E, DRAP1, P4HA1, BAIAP2L2, LGALSL, VGLL3, GRPR, RECK, BEX1, SMIM29, DDAH2, BICC1, SCUBE3, MAPK11, SCARB1, APOC1, PRSS12, TRIB3, GSC, AFF2, KRT6C, HOXB8, SKA1, MTX3, SMAP2, POU5F1B, PDILT, ALDH1A2, STIP1, PGLS, C1orf53, PAICS, NPIPB5, TRIM47, WDR55, CIT, MOXD1, ISLR, SIGMAR1, ARNT2, ACTC1, CNIH3, SF3A2, MRM1, NSMF, RTN2, CRYAB, MROH7, STAC, RHBDD2, THY1, KRTAP21-2, IGFBP6, FSCN1, RIPK3, TCN1, STMN1, NMUR2, CFAP47, IGFBP7, C4BPA, PXDNL, ATG9A, TCAF1, CIITA, KLHDC9, TAF6L, SLC40A1, NFIB, SLC35F2, ZNF425, MLPH, MKX, OGFR, UBIAD1, SPATA17, ZNF441, GPX5, CAPNS2, FKBP5, STEAP3, AVPI1, ZFHX3, C1S, ACOT7, BCL9L, IL19, LRRC66, HCFC1R1, PNO1, MLKL, CEP126, PKIA, CDCA8, TRIP13, PCGF1, EPHX4, LEP, IFI6, PLEC, PXMP2, SLC16A6, TLR2, CCDC85A, WDR4, DUSP1, PRDM9, CARMIL2, DENND2D, TAB1, ERRFI1, ZDHHC5, OASL, L1CAM, COL12A1, LAMA4, MYL2, SMCO4, H1-8, CCPG1, PDE1C, GDAP1, EFTUD2, SRPRA, OR10K1, CRPPA, PRCC, PTGS2, BDKRB2, CLUL1, GSN, WDR31, AUNIP, KIFC1, GJB2, GALNT12, AOC2, NKD2, CD24, DIRAS3, VCAN, RASL11B, ACHE, COL4A6, PTGIS, SELENOM, HEATR3, FGFR4, NPR1, PRKCSH, FMN2, EPG5, TNFSF4, GINS2, RCE1, DNM1, PPARGC1A, NCF2, ICA1, KRT18, IGF2, RAB43, LMO7, KLF2, GLYR1, FSD1, OXTR, DDIT3, DENND1A, PDPR, GOLGA8O, RGS2, MT1HL1, RGS16, HHIP, COBLL1, ITIH5, TMSB4X, LAMA5, PXDC1, LRRK2, C14orf180, HTR2B, NCAM2, OSMR, RAB30, PRR13, BST1, TEF, ST6GAL1, CACNA1E, NAA38, C1orf198, LIMCH1, FIBCD1, FLG, PRR11, DNMT1, INO80C, FBLN2, PRKD1, POLD2, CYS1, MCTP1, BHMT2, STAP1, EHBP1, SLC6A15, UBALD2, MVD, RFC4, CDHR2, KRTAP1-1, TTLL12, TPBG, DHODH, THUMPD2, SHMT1, GCNT4, EXOSC2, CRIM1, KCTD20, CCL2, NIBAN1, PLA2G4A, TOR1B, LCE2B, CENPI, SPRY1, AFAP1L1, SDC2, FAXDC2, PMAIP1, HCK, PLXNA4, PBK, FGF13, TBC1D2B, ADAM12, CRLF1, AXL, FAM169A, GPR87, CHCHD5, LRRC15, EDC4, CLMP, VASN, NHS, LOXL1, TTLL2, CACNB4, MAST2, SGO1, LRRC43, KLB, CREBRF, ZHX2, EIF5A, EXT1, ATP2A2, GIPC2, CMPK2, NAPA, NBEA, CCDC86, FOXJ1, EFEMP2, MYH15, FGF7, CCND3, RAB3IL1, SLC6A7, CPEB3, GLRX, DEFB4A, FMO4, NKIRAS2, SCGB3A2, LAYN, GABARAPL1, CFAP263, RPS6KA3, SLC38A11, WDR74, TBC1D4, PSG5, CNST, RBM38, COQ3, DST, MXRA5, SWAP70, GRM7, HAGHL, PSG8, OSBP2, UNC5C, CD83, APOD, RRAS2, HMOX1, MFGE8, TRABD2B, PGAM5, TMEM47, VCAM1, OGDH, HCFC2, ALG3, CCN5, TNFRSF19, EDEM1, HS2ST1, ARHGAP25, TCP11L2, ST6GALNAC5, RAB8A, NETO1, MEIS2, MIER1, VPS52, FGF4, PDE1A, PPAT, GSTM1, ADRB1, TLL2, KCTD10, H4C5, U2AF2, S100A16, COL14A1, ARHGAP29, SH2B3, USP54, PIK3R3, HPCA, STARD10, NUP188, JADE1, S100A10, MFSD2A, GREM1, OMD, SLC12A7, MXI1, CALHM2, PRKAR2B, LITAF, RGS3, BRSK2, MAU2, SERPINB8, FPR1, RNASET2, TNFRSF1A, KARS1, NID1, NNMT, CFAP95, HMGXB3, ATP6V1G3, NGF, CABLES1, GLS, UCP1, ATP2B1, OR6K6, DUSP4, EMP3, DNAH10, ACVR2B, LETM1, CD163, RTKN2, ABCF2, MMP1, KIF21A, P2RX5, LYPLA2, BAZ2B, GREM2, FAM110A, SNCG, C3orf52, PRSS3, SYT4, TIAM1, GIMAP1, NOLC1, USP2, EPX, CNKSR3, PACC1, IL13RA2, KLHDC4, ST3GAL6, OGN, SP140, TOM1L2, FZD6, TRIM7, SLC48A1, SPON2, UBE2Q1, CYTL1, MLF2, SGO2, FMN1, ANKRD29, PHYH, PEX13, RCL1, HMGN3, UBQLNL, POSTN, LXN, HPGD, POLRMT, TAF3, RGS4, NPAS2, HIBADH, FMO2, TBC1D16, EPHA4, HECW2, ZNF331, PDGFRA, RNF167, MOG, SYTL2, EBP, RHOJ, SULF2, YY1AP1, FGF2, TM4SF20, C1orf122, FGD4, PCDHB10, LIX1L, HMGCS1, HPCAL1, LHX9, LAMA2, ATP6V0C, FKBP1A, HORMAD1, PINX1, INPP5D, PASK, FKBP8, ECM2, MAZ, WNT9A, MFAP5, SIRPA, PCOLCE2, GDF15, HSD17B2, MACF1, SSTR3, FXR2, PPARG, EIF2B3, F3, PKD1L3, VIT, KANSL1L, ALX4, NUPR1, GLRX5, ANAPC15, CCDC172, ZNF396, LRP8, POP5, COMP, OR10X1, STC2, PLBD2, CDH6, CHST5, C6orf132, CHPF2, ORC2, FOXF1, PELI1, ANKRD30B, DIO3, SERAC1, NEDD9, YIPF2, RANGAP1, MMP19, MIPOL1, CD36, NMNAT2, DAZAP1, SPARC, IL20RB, MT1X, KERA, NPR3, PHC2, LMNB1, CCDC148, GLA, MN1, PSAT1, NT5DC2, ALDH1A3, APEX2, PIMREG, SDF2L1, BMP4, LOC728392, LYAR, LRIG3, HOXB2, PRDM6, STC1, IFITM1, DMPK, XDH, BGN, SPINT2, SLC38A4, RBKS, SHISA9, GK, UCN2, ARHGDIA, GPR83, ZDHHC17, YWHAE, CASP8, ITGA10, IL17RA, GINS1, MPP2, HYCC2, ENAH, FST, KCTD12, ACKR2, TSPAN9, PXYLP1, MUC1, RAD54L, TICRR, KATNBL1, HSPB2, NKRF, GPR3, DCHS2, HSD17B12, GGT1, POLD4, F2R, PAX2, NOL4, WBP11, EDIL3, ACAT2, DSG3, MMP11, MCCC2, SSR3, ARHGEF12, PTGER4, GXYLT2, PPP5C, ZNF483, NLK, SFXN5, PEX5L, DNHD1, SREBF2, NES, ARID5B, RSRC1, SCD, IGF2BP1, CLIC3, DORIP1, KRCC1, SETSIP, TRERF1, POLE, HOPX, RPL27A, MSLN, THRB, SCAPER, ASB9, ADRA2A, RCOR1, ERAL1, SNRPA1, CLPTM1, MACIR, TUFT1, AKR1C2, TAS2R3, GADD45G, HTR2A, CADM1, SLC17A9, EDNRA, POLL, TCF19, EXOC6, LMLN, CHST13, MAD2L1, ETV4, NAP1L5, DLL3, SLCO1A2, EGR1, PFN1, VWA5A, RFC3, CDH18, CCNJ, NT5E, KLHDC3, IL18, HBP1, CD70, PRELP, NCKIPSD, SHC4, FSHR, MOGS, DHCR7, HROB, CDC20, TSBP1, NRCAM, FANCE, PLD5, SIM1, H1-1, OPCML, TRABD, ANO9, HLA-DRB1, KIAA1958, CYP26A1, SH3BP4, FBN1, FABP3, PLEKHA8, LGSN, WASF3, MMP16, BRI3BP, CLDN11, DKKL1, CHD3, H2AX, PARP8, PDCL2, PSRC1, CCT5, ECE2, CDKN2C, TLCD4, SLA, SNAP25, SEC11C, PEG10, XYLT2, DUSP23, CFB, RINL, UBASH3B, GLTPD2, PTGFR, TBX3, BMP10, ALDH4A1, SRC, HERC6, IER5L, AUP1, COL8A2, BOC, BZW2, OGT, UBA1, PDE4DIP, RABEP2, PTPN1, TMEFF2, ST3GAL2, MAP3K20, ERBIN, COXFA4L3, XCL1, DOP1A, CDCA4, HSPA1L, KCNK15, NDC1, MGP, TBC1D13, ACKR4, SLIT2, FAM110B, ARHGAP19, CLIP1, RGS7, SLC25A4, PHLDA1, CTU2, EFEMP1, P2RX6, LPP, APOL4, CLEC3B, DPP9, PLK1, ABHD2, EHHADH, ZNF385D, ACTN4, TMEM178A, CCDC146, CASP2, STN1, IRF3, ANKRD34A, HAPLN1, GLUL, PABPC1, MAPK3, TLCD2, ZFPM2, PALM, MUC5B, CHRNA9, SLC38A2, PES1, EP400, PITPNM2, CLCN2, ID2, UTRN, THBS1, SERPINB2, TMEM158, SFN, CCDC102B, CTSC, ITPR1, PSD4, MTURN, DCN, SCN8A, GRK2, INTU, AGO1, LAMP2, ARRDC4, PRSS23, LBR, ANAPC2, QRICH2, LMOD2, BMAL2, PREP, SRGAP1, KRT19, CORO2B, PTHLH, LRP10, LCN2, GANAB, GK3, SYNGR1, ELK1, CLYBL, PLA2G4C, TRIM28, PLAAT4, SAMTOR, NCOA7, VNN1, ISOC1, PTPRQ, SLC16A9, SF1, ANO4, SCN5A, BORA, MVK, RRAGD, ELN, CHCHD10, CD63, ERO1B, EBF1, IL1RAP, MOSPD3, PLAC9, ZC3H6, HYOU1, CFD, TSPAN15, PEAK1, FOS, PGPEP1L, ZDHHC8, C19orf47, IRF2, MYH6, TIPE3, SMU1, STARD4, RDH11, RUNX1T1, CPLANE1, STAMBPL1, APOOL, CPPED1, FABP4, OR6X1, CHRDL1, LGI1, KLF10, DCX, VSIR, SLC5A4, FARSA, KCNQ5, ST8SIA5, FARSB, KCNJ8, EYA2, FAM167A, DNAJC11, CAMK1D, PTTG1, ACP5, HMGCR, CACNA1A, ALG12, FABP5, ARL13A, ASPNAT, RDH5, OR6K2, FITM2, TAGLN, BMP2, NUP205, NAV1, HIVEP2, DUSP6, MFSD12, COL11A1, ITGA3, PKDCC, KRTAP1-5, LAMB2, ADD1, DNTTIP1, MCM8, LILRB2, TBC1D10C, ST3GAL4, BCAS1, ALCAM, PTPRCAP, BDKRB1, PRSS50, KIF2C, SCGB1D2, SV2A, ZNF543, NOC4L, MSMO1, FJX1, SLC6A9, MFAP3L, BCL2L1, KCNE4, TCF21, NUDC, LGR4, SMAD6, TET1, RBPMS, RET, TLR1, CRYL1, GNA15, ABLIM3, MT1H, CCDC187, MAN1C1, HIVEP1, IKBKG, SERPINE2, STRADA, CD163L1, PHKA1, ITM2B, TRMT6, KITLG, GPC6, SPACDR, SLC35D4, RYR3, GTPBP1, LAS1L, ACAN, COASY, NME9, MIOS, MT1A, FBXO32, DIS3L2, MMP7, ADCK1, FUT9, PXK, S100A7A, FOXQ1, SOX30, AHNAK, ADAMTSL1, CDK5R1, TUSC1, NCOA6, IZUMO1R, CAPN13, PLXNA2, TNC, JMY, PTPRC, TEX30, AKT1, ADISSP, DHCR24, TRAF5, ZDHHC18, SDC4, NAGS, ECE1, CEBPD, EPHA3, CYP1B1, FSTL1, PHLDA2, MREG, CDC6, SEMA3D, PDCD1LG2, NACC1, TAF4B, IGSF11, GPAM, DDA1, SRXN1, PML, SPANXD, IER3, KYNU, GPRASP1, KDM5B, PIANP, RGP1, TEX10, DKK1, PTX3, PLEK2, FKBP1B, IL17RC, RAB19, SMYD3, TMT1A, SAMD9L, MCM4, THSD4, BCL7A, PHB2, PPP2R2C, SMAGP, DPT, SLC35F5, ANO7, EPGN, TEX36, F2RL1, CIZ1, MBOAT2, MASP1, PTPRD, PKIG, SLC25A33, SLC25A13, PIGB, COL5A1, CMTM2, SNAPC1, INO80E, ITPKA, SRSF2, GCSH, LARP1, VEPH1, SQLE, LRRC8B, CCDC71, NEIL1, SRPX, RHOBTB1, KMT2A, PDZRN3, TEK, DOCK4, GAD1, ABCA6, DLAT, WFDC1, APCDD1L, LRMDA, DHTKD1, ACTN2, RIMS1, C1QTNF5, NIP7, RIN2, NOG, PRKCA, NRG1, RFT1, NDUFB4, OR5AK2, ANO3, CPLX1, CYP2C19, NPC2, NLRP7, AMIGO2, COL6A2, HLA-DMA, UCHL1, LDLR, METAP1D, LACTB, CD302, RAVER2, POLD1, APCDD1, KRT73, ABHD4, PTPRU, IFI44, PRAP1, GPX2, SCARA3, SEC14L2, ADD3, TPM1, CADM3, TARBP1, CLSTN1, C11orf96, KIF14, PNPLA2, CPXM2, LECT2, STK38, TTI1, IL36R, MSN, GARIN5B, NADK, FAM174C, PA2G4, NUTM1, ITGB2, H2AC19, CEACAM3, SEC14L3, CHAC2, PROK2, LASP1, C8A, REN, WDSUB1, STYK1, SP7, IDH1, TAFA5, CANT1, SEL1L3, TMUB1, PPIH, DPYSL4, C15orf61, RAB23, DAAM1, NLGN1, RABGGTA, RRS1, ODAD1, PFDN5, NFKBIZ, POLR3H, SPINK4, FAAP100, DCT, PSG2, VEGFD, TTYH2, SKIL, ADAMTS18, ANK3, TMT1B, SLC1A7, CD300C, RGS17, FNBP1, TRAM2, ETV1, PLXDC1, TRAK1, TMEM154, BEST4, ZYX, TOX, MAPK7, MME, PPL, GCAT, TMEM37, GLRB, NATD1, COPE, GAS6, SLCO6A1, SF3B4, CTPS1, CAMKV, ROM1, EVI2A, FILIP1, ICOSLG, PPP2R1A, TRIM10, IRX5, TPH2, ECHDC2, GALE, KRT71, HHAT, CILP, EMX2, ITGA2, PLPP3, TRIM14, FNDC3B, ERMAP, MRPS6, PSMC3IP, CALD1, CRABP2, F13A1, PRSS2, LMCD1, GAL, C12orf56, RUVBL1, NUAK1, SNRPD1, RAB38, PLCXD1, INSC, MRTO4, ACKR3, SLC1A1, PRR33, FLT1, KDM3A, PABPC5, ABI3BP, DKK3, RAI14, HMOX2, FADS2, SLC4A7, GNL2, VEGFA, GEM, TRAP1, QPRT, ZFP36L1, CLEC1A, TIGAR, RELA, SMC1B, TRMT2B, NSDHL, COPS7B, NUMB, WEE1, HTR1D, MYBL2, FBLN7, DDR1, ADORA2B, PRH2, DNAJC6, ADGRL3, NXNL2, ELK4, C3, CNGA2, PDXP, ENPP2, FLVCR1, RCOR3, RTL3, PTPN13, LIMK2, CYB561D2, MCM10, FDFT1, CHST15, ENDOV, WHRN, TSPAN14, PCMTD1, STOM, AREG, HINT2, MTHFD1, CPZ, AFAP1, PTPN22, TSC22D2, GPAT3, GATA6, MSTO1, EXOSC5, RBM42, PRF1, TOP3B, IRX3, LPAR1, DEPTOR, DPH3, OR2B3, PEMT, PLBD1, OR51B5, FANCD2, COTL1, GTSE1, MBP, AGPAT5, CENPO, CIDEA, PLEKHF1, F10, GDNF, TOM1, OTUD6B, APOC3, DRAM1, NME1, PPP1R9B, ERI3, RTL8B, ISG20, FHL2, SLC23A3, FTHL17, IGFBP3, SVEP1, RAD51AP1, HS6ST2, FBLN5, PYGB, CMKLR2, PSG1, DAB1, RPP40, TNIP1, EREG, FADS1, CALCRL, CFAP96, MYLK, STEAP1, LRP5, GPR174, CHMP1A, ORAI3, DENND2B, CEMIP, DNER, TM9SF4, ANO10, CS, OR1N1, UGCG, LOXL2, IGFBP5, DLGAP5, MGME1, WDR43, AP1B1, SPC25, ARHGAP18, SNRPN, UPK2, BANF1, GPHRA, PCDHA9, BCL6, ZNF503, SYNPO2, PER1, SPTBN5, DEFB128, HOMER2, FOLH1, UPP1, HAS2, HS3ST4, RAD23B, AASS, CNN1, WDR12, COL4A5, RCAN2, KLK10, TGFBI, METRNL, HTR1F, CYP4F3, AMOT, MCAM, ACSL3, DLC1, RNF123, PNPLA3, CSTA, STAT2, PDE7B, TAP2, STK32A, SPATC1L, NEK2, UBAP2L, NLGN4X, KIAA1217, CERCAM, PLSCR4, PIEZO2, TRPV2, TRNP1, TGFBR1, PTGDS, AMPD3, PHF19, INPP4B, PFKFB3, BID, COL7A1, TDRD9, LOXL3, DAW1, GPR15, CABCOCO1, LMNB2, PFAS, CXXC5, COLEC12, PNP, MYO10, PARP1, TMEM171, ZFHX4, ACRBP, TCOF1, TCF7L1, HSF1, LRRC17, DISP3, SELENOP, ZNF485, FAM228A, SIPA1L2, TROAP, PDSS1, PLPP4, TFB1M, AKR1C3, EFNB2, GYS1, TM6SF1, POLR3E, NR1D2, SMOC2, IGIP, HMMR, ANKRD13A, CYP51A1, DCTN1, ENPEP, OCIAD2, ANP32A, MRPL12, CAMKMT, TMEM97, HDHD3, TNFRSF21, RARB, TGOLN2, MYO1E, MBD3L1, IL24, INHBA, EVA1C, NCOR2, RRP1B, MC4R, DUSP16, ANGPT1, PRXL2A, NOP16, KRTAP2-2, LIMA1, KCNIP2, TCF7L2, LURAP1L, CITED2, ACD, PNPLA6, AP1S1, CRACR2A, SETBP1, CC2D2B, BOP1, COL3A1, CIP2A, PTPRB, PCDHGB2, THOP1, CHTF18, CDC25C, RND3, PKM, CRYGB, ADGRF1, IL7R, RLF, JAKMIP2, STAT1, PRSS57, DUSP5, SPRED1, SCAP, NOL6, RFX8, PTTG1IP, PODNL1, C5orf63, KCNMA1, SH2D4A, WWC1, PPIC, ARX, GPR65, TIMP4, SLC35E4, PGP, BMP8B, SAAL1, CORO1A, CENPV, HMGA2, BCL3, SMYD5, CYP7B1, JDP2, SOCS1, GBP2, TSHZ2, CLEC11A, BNIP3L, JCHAIN, NOP2, SPATA6L, NENF, ADGRG3, KLF9, RBM12B, ATP6V0E1, MEF2C, VAMP2, ESM1, PKD2, NEURL1, SEMA3C, SLC43A2, PRR5-ARHGAP8, C11orf71, TMEM244, OR52E4, CAPZB, MMP14, FRMD6, BPIFA1, CTDSP2, CLEC14A, ACTG2, GJA1, URB2, PLP2, RNF126, NEK7, BLK, SAPCD2, SOX2, FHIP2A, EBF3, GABRB3, TMEM214, TIMM8A, ADTRP, ITGB8, DAB2, PTGS1, ITGBL1, PACSIN2, VGF, SHISA6, PLAUR, ARHGAP22, DNAJB4, ARRDC3, PADI6, PSPH, ZDHHC9, C4B, IPO4, KCNK13, H2AZ1, PADI3, CHRNA5, MT2A, ARLN, HLA-DPB1, CDCP1, CHST2, C1R, AREL1, FBXO40, SFRP2, ALDH1A1, PTDSS1, G6PC3, LRRC32, DCXR, B3GALNT1, DNASE2, RRP12, NIFK, RAB7A, DSEL, FAM13B, EPAS1, GJD3, TBX18, EML3, CXCL6, CYB5R3, FSIP1, PLTP, CALB1, SRRM1, LILRA6, OPA3, OLFML2A, RNF144B, TUBA1A, TMEM39B, ODC1, MOV10, TIPIN, KRT31, CD109, MRPL4, GRM2, TENM4, ZMAT1, ME1, AQP9, NUCB2, MXRA8, CENPU, TCN2, PLXNA3, EIF4A2, SPP1, NR5A1, SPNS3, H2BC9, AFF3, DIRAS2, ARHGDIB, GJB5, CCN2, ATP2B4, PHLDB2, LRTM2, ITGA11, DDX39B, HRCT1, MSRB3, SLC25A19, CXCL12, ABCA8, ITGA6, ARSH, GINS4, MRM3, RNF39, ZC3H12C, TOMM40, GNL1, MRGPRX2, NTN4, JMJD7, PLEKHG1, SFXN2, ICAM1, RGS1, DNAAF5, TMEM144, SIRT2, ID4, KCNK2, TMEM255A, HDGFL1, SLC25A15, RAMP1, COL6A1, FAM171B, MGARP, GRK5, BLID, MICAL1, STK31, FLNB, PLCL2, MAMLD1, SMIM43, KIRREL1, RARS1, MCM7, BPNT1, ITGB1, PRRX2, CTSF, FOXS1, GPX1, PDCD11, CHAC1, INA, AMD1, GMPPB, SCIN, METTL14, SGK1, C22orf31, PLD4, SLC20A1, FZD1, VKORC1, TMEM140, DACT1, H3C1, FOXRED2, GLI4, LPIN1, MRGPRG, GPAT2, HTR4, PAWR, IL32, TIPARP, LMAN2L, ARHGAP26, LRRC41, CRIP1, NRSN2, EEF1A2, CLCN7, ANGPTL2, PPP6C, KPNA6, DKC1, BCORL1, MRPL32, PDLIM7, LDLRAD4, SMAD3, MND1, VSTM4, ID3, SUOX, AKAP12, ZNF676, SYNC, SHISA5, GRB14, SLC27A3, GRP, PTGES, NUFIP1, SUGCT, COL5A2, DOK5, MSX1, CCNF, NCALD, DPYD, AEBP1, NRIP1, GPR82, GALNT5, MT1B, RIMKLB, ORC1, PRM1, PAPPA, POPDC3, BEND7, NASP, GPR160, RBMS3, TFAP2E, ZNF536, GABRE, THBS2, LOX, XKR4, CPQ, RPGR, GPRC5A, ADAM18, ZNF449, UBE2NL, CLU, CTNNBIP1, LAMC2, MAN1A1, QPCTL, HYPK, DDIAS, INTS3, FRMD3, TRHDE, TTLL3, DNAJC12, GFRA1, LYPLA1, ACVR2A, MXRA7, SNTB1, CD82, SLC8A1, SLC39A8, MAP2K6, RAB3B, MAB21L1, PIWIL4, SMG7, LTBP1, BHLHE40, FAM228B, SHKBP1, ZNF135, ANGPTL4, GABRA4, LTBP3, TOR4A, EMILIN2, L2HGDH, THTPA, TCEA3, ZBTB16, CEMIP2, KCND1, FAM229B, LYPD6, FAM151B, DMRT1, EHD4, SOX6, ERVH48-1, COL8A1, COL18A1, GDF5, MYC, MEDAG, MLLT11, JAM2, GNL3L, COPZ2, MPP4, NTSR1, TMEM259, SET, ELL2, GBP3, S100A4, HMCN1, RPS26, MBNL2, KMO, HMGA1, TM4SF1, TGFBR3, TRIM41, STMN4, TBX2, TRABD2A, MRGPRF, YWHAG, LETM2, SERTAD4, SLC4A2, IRAG1, TMEM131, UTS2R, RASSF5, RNF217, ADRM1, TUBA3C, BNC1, SINHCAF, ZNF350, TIMP2, FCN3, SOSTDC1, RAB5C, HSPA1A, SYNE1, OR13C3, CFAP69, INKA2, NDNF, ABAT, TKT, CCL26, LMTK2, POLR1B, CENPW, SYT1, ADM, ABCD1, ARID3C, CCDC83, HGF, PPP4C, SAT2, CH25H, FASN, ALPK2, PBX1, MT1M, MEST, DCTPP1, SLC5A11, OXCT1, PRKG1, TIMM10B, RMDN2, PXDN, RSL1D1, IFI30, CBX7, SOCS3, OR52I1, NDUFA9, NCAPH, ANPEP, BTBD8, ADAM19, LYPD6B, SULF1, FDPS, TSPEAR, RGCC, AGMAT, PLEKHG3, TSPAN12, CPAMD8, PGRMC2, BRINP2, PIM1, SLC4A4, PLOD2, PTP4A3, CMTM8, ANK1, CSE1L, NETO2, RCN3, ABCG1, CAMK2N1, MLLT3, GRIA3, GLIPR1, TCAF2, RADX, SLC18B1, SPOCK1, SACK1D, CEP350, PRKG2, NAALADL2, MCRS1, IFIT1, TRIL, LCE2A, IFI27L2, COL10A1, DSE, ATP6V0E2, FIGNL1, GPX4, PTGER2, HLA-DQA2, INSIG1, SNRPA, FAP, FSTL3, KCNK6, B3GALT2, RDH10, CDK2AP2, PPARGC1B
Column: 41598_2018_37291_MOESM2_ESM.xlsx-fibroblasts_vs_hiTSC-F-Unnamed_8
Caption: Supplemental Dataset

Paper: PMC6365514 (part 2 of 5)
